Source: Rummagene, which extracts columns of genes from supplementary tables. Genes are given as human symbols even where the study used another organism, and not in the table's order.

Genes (275): HACD1 ANKMY2 FN1 MGST2 C1orf210 FRZB ODC1 PNPLA3 ALDH6A1 GLYCTK F2 C12orf75 GSTA1 CHST9 NUDT14 RBP4 HPN ADM APOC1 SOX17 MYOF C2orf72 RNASE1 LIFR HABP2 STX3 FGFR1 AMHR2 BIN1 CTSB PHLDA2 F11R FLNB NQO1 CCKBR S100A16 MYL12B VIL1 AGPAT2 ARHGAP26 EPSTI1 IHH APOM MBNL3 IGSF1 RASD1 TMEM135 CAMK2D EPCAM ABO RSPO3 HNF4A CENPA COL4A1 ANKRD55 TNNC1 FTL APELA CYB5A NUDT4 DUSP9 TTN LRRC1 SHISA5 MYO9A CD99 CAMSAP3 PDZK1 KDM4C PRDM1 TRIM38 SULF2 CYP4X1 ARHGAP18 ERRFI1 SGIP1 TM7SF2 DGAT1 UACA SNCA GPX2 LAMB1 S100A11 HMOX1 TMEM141 EPS8L2 CRB3 NEDD4L F10 SAT1 CST1 CA4 LAMA1 COBL PTGR1 EFHD1 SLC25A44 CELF4 PLPP3 FGA GATA4 PDE5A SPINT2 GPX3 NFE2L2 HPX S100A13 CFTR HLA-DRB5 SIRAL2 GJB1 DENND2C CIB1 NENF APLP2 PNPT1 TMED9 GAMT FGF13 TMEM144 HDHD3 NEU1 CUBN S100A10 FGFR3 DNAJC22 SLC7A7 SLC7A5 RMND1 S100A14 OVOL2 CDH2 ACOX2 ESRP1 TMC4 SMOX CAPN1 DAB2 STEAP1 ALDH1A1 TMEM37 PORCN ALPK3 BMP2 COL4A6 PEPD GSTA2 MCC APOB SYTL5 MYL3 SHTN1 APOA1 GPC3 ANXA2 SERPINF2 PLA2G12B ABCA1 ZDHHC9 RAB17 APOA2 RAB25 SERPINE2 MARVELD2 DYNLT3 VTN HSPA12A BMP6 MRS2 LGALS3 B4GALT4 NAB1 SERPINB6 PPP1R14A GSN RBM47 GSTK1 TRAK2 ISG15 ANXA3 SPATS2L SLC48A1 B4GALT1 FRAS1 CDKN1C GATA5 UGT3A1 FGFR4 HLA-B ASPH SACK1F FLRT3 FAM184A PCDH7 COL9A2 GLUD1 P4HA1 CAV2 HES4 VCAN AGPAT3 VAMP8 CLDN4 TPRG1L DDIT3 CHDH RHOC OGFRL1 GSTO1 PCBD1 PRR13 RASSF6 IGFBP6 FOXA2 FLRT2 AK4 HLA-DRB1 MOSPD1 MPC2 SERPINF1 ADD3 CAMK2N1 AMOT ITLN2 PPM1H GALM TPD52L1 CRYM CKB PCYT2 LCP1 CLDN7 LRP2 KIT KRT19 DNAJC15 REEP6 FAM20C SLC7A8 PATJ ECHDC2 GAS6 OCLN PITX2 SLC2A3 HPGD APOE PRR5 FZD4 ZNF600 GLUL CST3 SLC67A1 FOXP1 FOLR1 LLGL2 DST ZFP36L2 AFP PPFIBP2 MAGEH1 SPTLC3 SLC22A3 RAPGEF5 FBXO17 ANKRD1 SLC3A2 CLDN19 MTTP SMIM10L2A COL18A1 MLXIPL DPP4 RASGEF1B FRMD4A
Column: mmc3.xlsx-Endoderm_signature-Gene_Name
Caption: gene lists that are most prominently associated with the endoderm, mesoderm, and ectodermal cluster (**Table S2**)  Table S2. List of germ layer signature genes derived from publicly available sc-RNA-seq data for embryoid bodies, related to Figure 4

Genes (417): PRTG TERF2IP ADAM12 ITGB1 TSHZ3 COL5A1 EHD2 TBX3 KCP KIFAP3 HAND1 ACTC1 ANKS1A PMP22 IDS SLA IL6ST PHLDB2 PCDH17 HOXA10 ATF7IP2 MAGI3 MME NAV2 CTSL MYRF SMAD3 GATA5 MMP2 PPFIBP1 TPM1 HUNK DDR2 MLLT3 APLNR CYP26A1 TSPAN5 ITGA11 GPC6 DACT3 PLEKHA6 TMT1A ARID5B CAPN2 ISL1 CSRNP1 RGS2 RSPO2 LGALS1 NID1 RHOBTB3 LDB2 KLF6 ECE1 TRIM8 PDGFRA DGKH LOX CHD3 TMEM51 BMP1 FBN1 LAMC1 VEGFB POSTN ALDH2 LIFR ARHGAP29 RELN TNPO1 KIF26B NEXN ANXA6 GATA2 MXRA5 PPP2R3A PARP14 PXK LOXL2 CAB39L FAM114A1 SH3BP4 PHACTR2 MYL4 MAN1A1 SMARCA2 LGR5 HOXB2 SDC4 DACT1 EFNA1 STK17B CITED2 BMP4 PKNOX1 FOSB ARHGAP6 PPIC RUNX1T1 CYP27A1 ST3GAL5 WNT5A JAK1 FREM1 HAPLN1 DSC2 PCOLCE PALLD OAF ANXA1 KCNMA1 MYL7 CPED1 LRRC32 BMPER CACNA2D1 TLN2 LEPROT KLF5 EGFLAM COL5A2 EPHB2 SEMA5A TRIOBP MYLIP FOS GADD45G TMEM88 FKBP14 KCTD12 SNCAIP MAP4K5 DENND4C EPHA7 HOXB6 SEMA6D BAG3 ATP2B1 ARHGAP28 FOSL2 ADAMTS1 TSHZ1 ATP2B4 VWA5A S1PR3 ZBTB8A BAMBI SLC4A8 DSC3 GATA6 PLAT ST7 ERVH48-1 FAM89A MAP4 EPAS1 SVIL MYH10 TENM4 MMP15 CDK6 DCAF6 HTRA1 ART5 NID2 FLNC SCMH1 SPIN4 SOX6 WIPF1 BST2 LIX1 FIBIN DCN COLEC12 ITGA5 PTGR3 HOPX SERINC5 COBLL1 TNC FNDC3A CEP85L SH3PXD2A TEAD1 PLXNA2 LPGAT1 TMOD1 SH3RF2 PAG1 ARHGEF12 FREM2 TNFAIP8 FRMD4B GPR155 LRFN5 PRRX1 CEBPD FKBP7 PTPRD MPZL1 CMTM6 AHNAK COL3A1 CBLB B2M FGF19 PITX2 PAPSS1 ANGPT2 GATA3 TIMP1 EPB41L5 LIPG FZD8 SIPA1L2 TCEAL9 LYN FBLN1 CDH11 KDM7A ACBD3 CCBE1 WWTR1 KRT8 ZC2HC1A SAMD4A RBMS3 AQP1 LGR4 COL1A2 PGF ST3GAL1 TFPI DRD2 SUCO COL6A2 RGS5 AFAP1L2 ADAMTS9 SMAD6 NCAM1 PDZRN3 LYPD6 PITX1 SRC NTM PLEKHG3 MYLK3 EMP2 RBP1 IGSF3 MYOCD KDR ZFPM2 SYNE1 SGPP1 DSG2 DSP RREB1 HOXB3 ASH2L SERINC3 PRNP ATP7B PKIA GALNT10 COL1A1 JUN NDRG2 COL6A3 COL27A1 MXRA8 TRPS1 ACKR3 ITGAV IRS1 SETD7 PTGFRN MXD4 SNAI2 FLRT2 FOXF1 SLIT2 TLE3 TUBB6 COL13A1 GNG2 VIM NEK5 FLI1 WBP1L FNIP2 MID1 CHSY1 GPRC5C LHFPL2 TGFBR3 APOBEC3C FLT1 FBN2 ADAMTS6 HOXB5 SLC2A13 PKN2 SLC39A4 PLOD2 CHN1 MXRA7 APOBEC3G KRT19 ATF3 BCO2 MCOLN3 NRP1 AEBP1 MESP1 MEIS1 MYADM COL4A2 PFKP STX18 PKP2 NTS P4HA2 MFAP4 ZCCHC24 PARVA EDIL3 COL4A1 GLIPR2 ARID3A CDX2 ABTB2 SC5D EFNB3 TGFBI NHERF1 BMPR2 SPARC RGS4 SERPINB9 SLIT3 PAQR8 SLC7A2 TRPV2 ST3GAL6 PRKCE ZNF516 KDM6B TCF4 LUM IGFBP3 CGNL1 DOK4 EFEMP2 MSX1 AXL DNAH2 ADAMTS12 TANC1 KIAA1217 ARHGAP42 COL6A1 TEK MDK BNC2 BAIAP2L1 CDC42EP3 MAML3 MALT1 HS3ST1 DAB2 RAB31 ADAM19 ADAMTS2 SVEP1 AKAP12 LBH PVR TRPM7 ALPK2 FNDC3B ZMIZ1 LEF1 CCDC80 TMEM98 MAST4 CA2 CHIC2 TPST1 PTCH1 ANGPTL2 ALCAM MBNL2 SLC40A1 UNC5C HOXB7 SMAD7 AMIGO2 CREB3L1 HGSNAT SLC12A2 HTR1E TNNI1 HAS2 CTSV FURIN ST6GALNAC3 ELK3 CLSTN2 CAP2 ADAM33 GNG11 FGFR2 CCDC34 LOXL1
Column: mmc3.xlsx-Mesoderm_signature-Gene_Name

Genes (504): FHL1 UBN2 ENC1 CRABP1 ZFHX3 PTN TTBK2 TMEM132C MLLT10 FOXD3 ANKRD36C ZEB2 MKI67 ARL4C CCDC18 TOX3 GLI2 KNL1 GPR161 CNTFR ZDHHC21 MAPK10 SNRNP48 ENO2 POLA1 PEG3 BCL7A TTC28 NRCAM CPT1C NOTCH3 ANP32A DRD4 CCDC136 RTN3 ZNF423 JAG1 AUTS2 PMEL FKBP5 GPATCH2L PLP1 JAKMIP2 SYNE2 HIP1 WNT2B EFNB2 CEP162 SACS PRPF19 NGFR ZFP91 CENPF MCM2 SSBP2 CD99L2 CERKL CACFD1 SPHK1 BRCA1 GLI3 SH3KBP1 LRP6 NUP210 CD47 NRXN3 TTYH1 ZNF664 SPAG9 HNRNPA0 PAX6 BCAT1 TIMELESS GAS1 ZFHX4 BOC USP49 CLYBL SLC4A7 PPP1R9A SLC7A11 POLE NEMP1 EFHC1 CASP8AP2 NR2F1 SPEN AHDC1 BLOC1S6 PAX3 PCM1 ADGRA3 KIF14 NRP2 SUGP2 EPHB1 GTSE1 APCDD1 CNTRL ARK2C STRA6 SMC4 ADAM23 ADGRV1 ARHGAP11A MEX3A FAM20B TTL KCNK10 SLC6A8 KLHL42 VAT1L PHC2 ZNF48 GNAZ TCF12 TYMS PCNT FRYL TBL1X EFR3B CDC5L GDF11 SRGAP3 CLSPN MIB1 CBX2 RGS12 SPDL1 TUBB2A ADAMTS19 FZD7 HNRNPH3 CDV3 HMGN2 LGI1 MIS18BP1 APLP1 CHD1 MCM10 JOSD1 LRIG1 CACNA1A MBOAT2 FILIP1 TRIM71 STK33 ZNRF3 CTBP1 NBEA DCUN1D4 DNAJB2 NEBL NOVA1 CELF2 TOP2A ZSWIM6 MCM8 ZFP36L1 PLEKHG1 OLIG3 GREB1L USP13 MDM4 CCDC88A ATAD5 NES CIPC DNMT1 SCRG1 AXIN2 CCDC152 KNTC1 ROR2 LRRC8B WDR59 B4GALNT4 ADCY1 ZNF462 FYN ALDH7A1 FGFBP3 EFNB1 SDK2 ZSCAN18 EFNA5 DEK NHLRC3 GJC1 NAV1 PDCD7 WSCD1 WDHD1 CCNG2 GFRA1 EFS RPIA NKAIN4 TTK HELLS ZNF521 CACHD1 CXCR4 LARGE1 FZD1 FIGN CAMSAP1 AKAP13 EZH2 FZD2 RASAL2 DNM1 SMC2 ETV1 HS6ST2 UNC5D MAPK8 PHIP COL2A1 AGAP1 NRDE2 DGCR8 SALL3 MAP2 FGD4 MSI2 MMP16 RGMB MN1 PTPRZ1 ZNF704 GPAT4 AMPH RNF157 TRIL TNRC6B LMO4 CNTNAP2 ATM PHACTR4 CBX5 B3GAT1 NCAPH2 TPX2 LINGO1 NLRP1 CCDC160 SPAG5 KIF18A RHOB ILDR2 CRABP2 PRC1 HDAC5 LUC7L UNG SOX5 MDC1 AIF1L ZIC2 OLFM3 TNFRSF19 SOX11 VPS13C CASZ1 SPRED1 SKIDA1 IRS2 SDC3 SOX9 CEP295 PLCB4 CHML LPAR4 PAX2 HNRNPUL2 KIF5C NRIP1 SLITRK5 EDNRA CDH6 SLC25A37 ITGA6 PRRT2 TIAM1 SRSF1 KIF15 PEG10 MPDZ MYEF2 NEO1 CEP83 MMS22L COL11A2 NCALD CENPE ADGRL3 CCNF RNFT2 FAT3 RBBP8 PLCG1 NUCKS1 PCDH18 LSAMP FST SCUBE1 ZIC5 ZGRF1 NCAPG C21orf58 EMX2 GPCPD1 PAX7 TRIM2 BCORL1 LIN28B HSP90AA1 ID4 MSI1 BAZ1B ACVR2B POU3F2 SMCHD1 CPXM1 GPM6B CLU CDON RFX4 DLK1 CCDC88C ANK2 IL17RD DPY19L3 KIF11 DRAXIN SOX2 TIAM2 CPE WNK3 GPC3 NUF2 ZNF503 ERBB3 PSIP1 ASPM FAM13B ARGLU1 DYNC2H1 LHX5 RND2 ELK4 STOX2 ZNF117 FANCD2 LRP4 SFRP2 ZBTB10 IGFBP5 DLGAP5 GIGYF1 SIX3 FZD3 THBS3 MYLK SP5 PGAP1 TARBP1 SLC35F1 HEXIM1 EP400 RAB11FIP2 CNKSR3 ARHGEF2 COL9A1 TMPO DENND5A QSER1 ZNF608 RAD21 PARP1 BRIP1 RTKN2 CDH2 SYT11 CEP290 CDK12 VEZF1 MYCN LUC7L3 ILF3 NIN BAZ2B RIC8B NUP58 NAT14 WLS NASP XRCC2 CIT PNMA1 DPYSL5 CELSR2 SFPQ PDS5B ANKRD26 CROCC ZNF829 EPHA4 PCDH8 SOX12 RAB3B TFAP2A KMT2A KPNB1 ZDHHC17 RCBTB2 DTX4 HECTD2 YPEL1 MAGI1 PLCH1 SOX3 RIF1 ATP1A2 FAT1 ADGRL2 YLPM1 DNER IRX2 RFX3 E2F7 CELF5 ABI2 PAXBP1 OTX2 ADGRL1 CDH4 NOG EGR1 TPBG PASK VANGL2 NAA40 PNN DNMT3A DYNLL2 TUBB2B SASH1 SPC24 HSPH1 KHDRBS3 MIMS2 APBA2 NR6A1 TCAF1 HP1BP3 TIAL1 EML1 PBX3 ZNF518A PCF11 PPP1R3E FANCI AHI1 DYRK1A MZF1 NFATC4 MSL1 SPPL3 GABBR1 MAP3K4 WRN NUP214 TNRC6C GRAMD1B CEP78 ROBO1 LRP2 RRM1 PAM SAMD1 NR2F2 BTBD3 CECR2 R3HDM2 UBE3D CCDC14 SHROOM3 RPL22 DPYSL2 KCTD1 GGA1 FUS MBD3 BTG1 LFNG KIF4A BPTF TLE4 NCAN NAV3 CCDC150 CCND1
Column: mmc3.xlsx-Ectoderm_signature-Gene_Name

Paper: PMC9860076
